Paper: PMC3835854
Source: Rummagene, which extracts columns of genes from supplementary tables. Genes are given as human symbols even where the study used another organism, and not in the table's order.

Column: pone.0079729.s002.txt--TF
Caption: plausibly relevant TFs in the prioritization lists by TED, TDD, and RIF, respectively (see **Text S2**)  DRrank result for the GSE17967 dataset. (TXT)  Click here for additional data file
Genes (145): MECOM, FOXD3, JUNB, BACH1, ZIC2, STAT5A, EGR2, IRF2, HSF2, NFYB, HOXA5, EP300, HMX3, SP1, TBP, XBP1, TFCP2, EN1, EGR1, IRF1, PPARA, STAT5B, FOXC1, MEF2A, ARNT, RNASEH2A, CBFB, NR2F1, BACH2, NFYA, TLX2, RELA, IKZF1, SPZ1, GATA6, ARID5B, HOXA3, MZF1, JUND, NFKB1, STAT3, FOXL1, HLF, DDIT3, PRRX2, DAND5, GCGR, FOXD1, CUX1, NFIL3, PATZ1, EGR3, RREB1, NFYC, E2F1, AHR, NFE2, FOXO3B, NKX2-2, GATA3, ZIC1, ZBTB6, MAX, ZEB1, USF1, E2F2, HAND1, TCF3, CEBPA, ZSCAN1, NKX3-1, FOXF2, REL, CDC5L, USF2, SREBF1, PLAU, ATF6, NF1, FOS, GATA2, HOXA9, TGIF1, BPTF, PAX6, PTK7, MYC, NR2F2, FOSB, MYCN, FOXI1, MRPL36, IL10, STAT6, JUN, SOX9, HNF1A, FOXJ2, NR3C1, GATA1, FOXO4, MYOD1, BRIP1, MAFK, FOSL1, FOXO3, STAT2, LMO2, KLF12, ZNF423, POU3F2, PELP1, E2F4, EPAS1, BAX, CREB1, POU3F1, TCF4, TAL1, FOXO1, TP53, VSX2, STAT1, NFATC4, RFX1, PSG1, PAX3, SRY, CEBPB, MYB, YY1, MIA3, POU2F2, SOX5, POU2F1, E2F5, SRF, PAX5, NFE2L1, NKX2-5, NKX6-1, TFAP4, ZIC3, ESR1, STAT4
